Paper: PMC11880019
Source: Rummagene, which extracts columns of genes from supplementary tables. Genes are given as human symbols even where the study used another organism, and not in the table's order.

Column: Table1.docx-0-Target
Genes (6): CD27 NCR3 TIGIT NCAM1 KLRK1 CD70

Column: Table2.xlsx-HALLMARK_E2F_TARGETS-SYMBOL
Genes (200): DCK GINS1 MCM2 BRMS1L RAD51AP1 SMC4 HMGB3 RFC3 MSH2 DIAPH3 SRSF1 HMGA1 BRCA2 PRPS1 CDCA8 CTCF UBE2T NOLC1 MCM4 RAN CHEK1 CDKN3 DLGAP5 MAD2L1 NASP SNRPB SSRP1 STMN1 HMMR ORC6 SHMT1 AK2 LYAR H2AX CCNB2 CDC20 MMS22L MCM3 KIF18B ING3 ILF3 MYBL2 PSIP1 NCAPD2 CSE1L ASF1B CBX5 EZH2 BIRC5 ZW10 PAICS RANBP1 TFRC DDX39A CHEK2 DONSON NME1 KIF2C EXOSC8 UNG PA2G4 PHF5A LMNB1 E2F8 MYC RNASEH2A CKS1B SPC24 AURKA AURKB MCM7 CNOT9 JPT1 CDKN1B CDK4 RFC2 POLE TIPIN PCNA RAD50 CIT LUC7L3 CCNE1 UBR7 KIF22 DNMT1 CCP110 CENPM MXD3 TRA2B PLK1 DUT PAN2 GINS4 PDS5B MCM5 SLBP POLE4 DCTPP1 USP1 LBR RBBP7 HUS1 PTTG1 BRCA1 RAD1 TMPO NAP1L1 NBN EIF2S1 WDR90 PMS2 ORC2 TRIP13 MCM6 BARD1 CTPS1 MRE11 RFC1 PRKDC CENPE TACC3 GSPT1 NOP56 DCLRE1B IPO7 RAD51C POLD2 PPM1D NUP153 HMGB2 MTHFD2 RPA1 CDKN1A RPA2 NUP205 RRM2 MLH1 NAA38 TOP2A LIG1 CDC25B NUDT21 ANP32E ATAD2 TP53 UBE2S PRIM2 HNRNPD MKI67 PPP1R8 RACGAP1 POLD3 PSMC3IP WEE1 SPAG5 SMC3 KPNA2 H2AZ1 MELK TUBB SMC6 PRDX4 PNN POLD1 ESPL1 SPC25 POLA2 SUV39H1 FASTKD4 TK1 PLK4 CDK1 CDC25A CDCA3 ASF1A EED CDKN2A DEPDC1 KIF4A RPA3 POP7 DSCC1 DEK GINS3 NUP107 STAG1 TUBG1 XRCC6 RAD21 CDKN2C CKS2 BUB1B SRSF2 XPO1 SYNCRIP HELLS TCF19 TIMELESS SMC1A

Column: Table2.xlsx-HALLMARK_G2M_CHECKPOINT-SYMBOL
Genes (199): KIF15 E2F3 KNL1 TENT4A MYBL2 PAFAH1B1 MCM5 RPS6KA5 TRAIP ABL1 POLA2 CDC27 CKS2 SMAD3 UBE2C CDK4 TTK PML E2F1 TOP1 DDX39A PRIM2 NEK2 SRSF2 SRSF1 UBE2S PBK NASP CDC7 EZH2 DKC1 AMD1 ESPL1 RBL1 HMGN2 PTTG1 LBR BUB1 KIF5B MKI67 PLK1 ODC1 CDC45 CDK1 H2AZ2 G3BP1 PURA CHAF1A MT2A MAD2L1 SS18 KIF4A CUL3 EXO1 TOP2A MEIS2 HMGB3 SLC7A5 SMC4 UCK2 SRSF10 KPNB1 TRA2B TROAP WRN HMMR RPA2 CHEK1 ODF2 CHMP1A SAP30 CBX1 KPNA2 MTF2 HNRNPD ATRX BARD1 MCM3 HMGA1 FANCC ARID4A INCENP SLC7A1 SMARCC1 ORC6 CDKN2C ATF5 KMT5A TACC3 MARCKS SFPQ NSD2 H2AX SYNCRIP AURKB RAD54L CCNB2 DTYMK MEIS1 SMC1A RACGAP1 NUSAP1 CCNA2 CDKN3 KIF11 MYC POLE CCNT1 DMD XPO1 SUV39H1 KATNA1 TFDP1 LIG3 ORC5 JPT1 GINS2 TMPO CDKN1B KIF23 RASAL2 MAPK14 LMNB1 GSPT1 NOLC1 CKS1B KIF2C POLQ CCND1 PRC1 BIRC5 HIF1A HIRA CUL5 H2AZ1 YTHDC1 E2F4 MCM6 PRP4K NUP50 CENPF CASP8AP2 CUL4A TPX2 AURKA NUCLEOLIN FOXN3 SQLE MNAT1 BCL3 EGF CENPA RAD23B STMN1 SMC2 NUMA1 NOTCH2 CTCF E2F2 RBM14 BRCA2 RAD21 KIF22 CDC25B TNPO2 UPF1 KIF20B SLC38A1 PDS5B HSPA8 HNRNPU NUP98 CDC25A MCM2 CENPE FBXO5 HOXC10 TGFB1 CUL1 MAP3K20 SLC12A2 CCNF TLE3 ILF3 H2BC12 EWSR1 DR1 SNRPD1 PLK4 NDC80 DBF4 EFNA5 STIL CDC20 STAG1 BUB3 HUS1 CDC6 PRMT5

Column: Table2.xlsx-HALLMARK_MYC_TARGETS_V1-SYMBOL
Genes (200): SNRPD2 TARDBP SNRPA CDC45 AP3S1 PSMC4 U2AF1 SET SNRPG NOP16 SRSF7 PSMD1 G3BP1 EIF4E PTGES3 EXOSC7 STARD7 RSL1D1 RPS6 CSTF2 PWP1 CAD TFDP1 USP1 HNRNPA3 PSMA2 YWHAE POLD2 EIF3J LSM2 PHB2 HDDC2 RRP9 KARS1 IFRD1 MRPS18B PSMD3 EIF2S2 PSMC6 TRA2B MCM2 PCBP1 RFC4 RPL18 PSMB3 PSMD8 YWHAQ XRCC6 RACK1 EIF3D SNRPD3 HNRNPR ILF2 RPS5 CYC1 BUB3 RANBP1 RPS3 RNPS1 VDAC1 CNBP PGK1 FAM120A KPNB1 RAD23B EIF4H DDX18 CANX IMPDH2 HSPD1 PSMD7 CTPS1 MCM6 ORC2 TCP1 MCM7 NOLC1 SRSF3 PPM1G HNRNPU NME1 PHB1 HDAC2 SRSF1 CCT3 DUT CCT7 CDK2 PSMA1 GNL3 NAP1L1 CDK4 DDX21 GOT2 UBA2 POLE3 AIMP2 PSMA7 RRM1 CBX3 ERH MRPL9 ETF1 FBL TUFM PCNA H2AZ1 KPNA2 NOP56 NCBP1 PRDX4 CLNS1A NPM1 MCM4 DEK NHP2 UBE2L3 RPLP0 RPL34 CDC20 PRPF31 CUL1 SNRPB2 NDUFAB1 UBE2E1 RPS10 PSMD14 SSB EIF2S1 HNRNPC RPL14 VDAC3 PRDX3 TRIM28 HDGF PPIA SRSF2 HNRNPA2B1 SF3A1 EEF1B2 CCT2 XPOT SERBP1 DHX15 COX5A GSPT1 HSP90AB1 ACP1 SSBP1 HPRT1 SMARCC1 SF3B3 RPL6 COPS5 CCNA2 SRPK1 NCBP2 MRPL23 RUVBL2 EIF4A1 PSMB2 SNRPD1 EIF1AX SLC25A3 SRM PRPS2 CCT4 HNRNPD APEX1 MYC EPRS1 SNRPA1 CCT5 TXNL4A IARS1 MCM5 PA2G4 SYNCRIP RPL22 RAN TYMS GLO1 XPO1 ABCE1 RPS2 EIF3B PABPC1 PABPC4 PSMA4 LSM7 MAD2L1 HSPE1 TOMM70 HNRNPA1 VBP1 PSMA6 LDHA ODC1 C1QBP EIF4G2

Column: Table2.xlsx-HALLMARK_MTORC1_SIGNALING-SYMBOL
Genes (200): HPRT1 SORD GOT1 CALR DDX39A PDK1 SLC37A4 ATP6V1D SERPINH1 PSMG1 RRM2 EEF1E1 PSMC2 GSR RPA1 SQSTM1 EIF2S2 HMBS PSME3 SRD5A1 TFRC USO1 AK4 SEC11A TBK1 ADIPOR2 NUPR1 ELOVL6 TPI1 GLA PNO1 ACACA AURKA PSMD13 PITPNB CORO1A GPI UFM1 HSP90B1 TOMM40 YKT6 IFI30 IFRD1 PSPH BUB1 SYTL2 PHGDH DHCR24 BTG2 M6PR EPRS1 G6PD ASNS EBP LDLR NFYC XBP1 CFP NFIL3 EDEM1 NIBAN1 SLA RPN1 CCNG1 BCAT1 FDXR SLC7A5 HSPD1 PDAP1 CXCR4 TRIB3 UCHL5 PSAT1 MLLT11 INSIG1 HMGCR MCM2 PSMB5 ALDOA CANX SERP1 PLOD2 WARS1 IDI1 STC1 STIP1 DDIT4 PGM1 FADS2 CTSC HSPE1 PRDX1 QDPR SLC1A4 MCM4 FGL2 ITGB2 PPP1R15A MAP2K3 MTHFD2 PSMA4 SLC2A1 ACLY PPA1 IDH1 ACSL3 ARPC5L ATP5MC1 HK2 NFKBIB PSMD12 SC5D SLC7A11 GTF2H1 EGLN3 NUFIP1 DHFR BHLHE40 RRP9 DHCR7 PIK3R3 HMGCS1 HSPA4 RAB1A CD9 ELOVL5 NMT1 CTH ACTR2 SLC6A6 ABCF2 STARD4 LDHA GMPS LTA4H FKBP2 PSMC4 FADS1 PPIA RIT1 ETF1 CACYBP TXNRD1 SQLE P4HA1 PGK1 ADD3 SSR1 DAPP1 DDIT3 PNP GCLC TUBA4A TUBG1 GGA2 GLRX SLC2A3 PFKL PSMC6 GAPDH MTHFD2L TES CYP51A1 CYB5B TMEM97 CDKN1A ACTR3 SKAP2 CDC25A ME1 GSK3B PSMD14 CCNF GBE1 VLDLR HSPA9 UNG TM7SF2 COPS5 ENO1 PSMA3 ERO1A SLC1A5 NUP205 IGFBP5 IMMT NAMPT ATP2A2 SHMT2 CCT6A LGMN HSPA5 SDF2L1 UBE2D3 RDH11 NHERF1 POLR3G SCD TCEA1 PLK1

Column: Table2.xlsx-HALLMARK_OXIDATIVE_PHOSPHORYLAT-SYMBOL
Genes (200): ISCA1 MTRF1 MRPS22 MTRR COX17 NDUFA1 ACAA2 PDP1 NDUFS3 NDUFV2 MRPS11 NDUFS1 NDUFA8 ATP5F1E NDUFS7 NQO2 UQCRC2 GPI ATP6V1D TIMM50 ATP5F1B DLAT ETFB NDUFA2 ATP6V1E1 ATP5MC1 MAOB ACADVL COX6C COX8A CS COX4I1 ATP6V1F OGDH IDH2 RETSAT PHYH TOMM22 MRPS12 SLC25A4 SLC25A3 NDUFS2 ATP5PO ATP6V0B ETFA LDHB SLC25A20 ACAT1 MRPL11 COX7A2L AFG3L2 PRDX3 GLUD1 GRPEL1 MDH1 PDK4 BDH2 FXN NNT SDHC ATP5MG PDHB ACADSB HSD17B10 NDUFA7 RHOT1 CYB5R3 FH BCKDHA COX6B1 OPA1 COX5A ECHS1 TIMM17A ECI1 NDUFC2 ATP5MC3 NDUFS6 NDUFB1 IMMT ECH1 ISCU DLD ATP6V1C1 SLC25A6 NDUFA3 ATP5PD BAX NDUFB5 MGST3 GOT2 HTRA2 SLC25A11 ATP5PF UQCRH NDUFB8 COX7C ALDH6A1 ATP6AP1 SDHB DLST LRPPRC IDH3G IDH3B ATP5MC2 VDAC1 ATP5F1C NDUFA5 TIMM8B HADHA OAT POR SUCLG1 MRPL35 TIMM9 MDH2 ATP5PB HSPA9 CPT1A SDHA NDUFC1 MRPS30 COX11 UQCR11 SLC25A5 COX5B TIMM13 ATP6V0E1 ALAS1 UQCR10 CYB5A SURF1 TOMM70 SLC25A12 NDUFS8 AIFM1 UQCRQ ACADM UQCRB ATP5ME NDUFB6 MRPL34 UQCRFS1 SUPV3L1 ETFDH SUCLA2 ACAA1 COX6A1 DECR1 CYC1 PDHA1 NDUFA9 ATP1B1 LDHA IDH1 COX7B UQCRC1 ATP5F1D MTX2 RHOT2 NDUFB7 FDX1 NDUFV1 MFN2 POLR2F NDUFB4 NDUFA6 NDUFS4 VDAC3 VDAC2 GPX4 ATP6V1G1 HADHB TIMM10 NDUFAB1 TCIRG1 IDH3A CYCS ATP5F1A COX7A2 COX15 ATP5MF CASP7 PMPCA ABCB7 MRPS15 MRPL15 SDHD OXA1L PDHX NDUFB2 COX10 PHB2 NDUFB3 ATP6V1H COXFA4 MPC1 HCCS ACO2 ATP6V0C

Column: Table2.xlsx-HALLMARK_MITOTIC_SPINDLE-SYMBOL
Genes (199): PDLIM5 RASA1 ITSN1 CYTH2 SAC3D1 ARHGEF12 KIF3B SORBS2 YWHAE PREX1 KIF23 ROCK1 KIF22 PLK1 NIN CDC42EP1 SHROOM2 LLGL1 ARHGEF11 CPAP FBXO5 CLASP1 PPP4R2 KATNB1 MAP1S CLIP2 WASF2 MYH10 FSCN1 RAPGEF6 DLGAP5 TLK1 APC SEPTIN9 NF1 TUBGCP6 CENPF LATS1 KIF2C RASAL2 SMC4 BIN1 TBCD MYO9B DOCK4 PKD2 CNTRL CDC42BPA CD2AP RABGAP1 BRCA2 GEMIN4 ECT2 CNTROB WASL ACTN4 CEP250 DLG1 CDC42 NDC80 MARK4 BCL2L11 BCAR1 ALMS1 ARAP3 MARCKS NEDD9 BCR CDC42EP4 NUSAP1 NOTCH2 MYO1E ARF6 OPHN1 CENPE FLNA CDK1 HDAC6 CDK5RAP2 NCK2 EZR ABR RANBP9 PXN LRPPRC SSH2 MAPRE1 TUBGCP3 KPTN TIAM1 KIF5B PIF1 AKAP13 SMC1A KIF4A CEP131 TUBD1 ABI1 CEP192 DYNLL2 SYNPO DOCK2 TOP2A RASA2 MID1 ARHGAP5 ALS2 PRC1 HOOK3 ARHGAP29 CAPZB CCNB2 RICTOR RFC1 TPX2 FGD6 MYH9 RHOF RACGAP1 PCNT EPB41L2 TRIO KIF15 SMC3 ARL8A KIF11 GSN ATG4B TTK DST PCM1 INCENP KLC1 VCL CEP72 MID1IP1 CDC27 NUMA1 NET1 ANLN SASS6 RAPGEF5 ARHGDIA RAB3GAP1 WASF1 SPTBN1 TUBGCP2 RALBP1 FLNB SPTAN1 STAU1 PALLD PAFAH1B1 LMNB1 AURKA TUBA4A TSC1 FGD4 KIF1B BUB1 CSNK1D DYNC1H1 KIF3C STK38L RHOT2 EPB41 ARFIP2 SHROOM1 KNTC1 ARHGAP27 PLEKHG2 PCGF5 CLIP1 BIRC5 ARFGEF1 TAOK2 CEP57 KIFAP3 ARHGAP10 TUBGCP5 SUN2 CTTN CKAP5 FARP1 SOS1 ARHGEF7 KATNA1 CDC42EP2 NCK1 KIF20B MAP3K11 ESPL1 ABL1 NEK2 ARHGAP4 ARHGEF3 ARHGEF2 UXT CCDC88A

Column: Table2.xlsx-HALLMARK_MYC_TARGETS_V2-SYMBOL
Genes (58): WDR43 RCL1 AIMP2 HK2 RABEPK RRP12 NOP2 DCTPP1 GRWD1 NDUFAF4 SLC19A1 PUS1 HSPE1 PLK4 UTP20 NOP56 NPM1 MYC TFB2M DUSP2 GNL3 SORD BYSL PA2G4 MAP3K6 MPHOSPH10 LAS1L PES1 PRMT3 HSPD1 NOLC1 NIP7 FASTKD4 MYBBP1A NOP16 SRM SUPV3L1 IPO4 RRP9 TMEM97 CDK4 DDX18 TCOF1 PHB1 PPRC1 PLK1 WDR74 MRTO4 CBX3 UNG EXOSC5 MCM4 IMP4 FARSA MCM5 SLC29A2 PPAN NOC4L

Column: Table2.xlsx-HALLMARK_UNFOLDED_PROTEIN_RESPO-SYMBOL
Genes (113): ATF3 EIF4A1 SSR1 EIF2S1 IGFBP1 SEC31A HERPUD1 EXOSC9 SPCS3 IFIT1 ERO1A SRPRB FUS XBP1 WFS1 SLC7A5 MTREX KDELR3 EEF2 EXOC2 NOP14 TATDN2 ERN1 SDAD1 BAG3 CEBPB LSM4 POP4 EXOSC5 DNAJA4 HYOU1 CXXC1 CNOT2 NHP2 NABP1 DCP1A FKBP14 SRPRA TSPYL2 VEGFA EIF4EBP1 DCP2 SPCS1 DDX10 DKC1 DNAJC3 DNAJB9 KIF5B CHAC1 HSPA9 CKS1B YWHAZ NOLC1 YIF1A NFYB STC2 PDIA5 NOP56 EXOSC4 PARN XPOT GOSR2 EDEM1 EIF4G1 PREB ATF6 SKIC3 H2AX PDIA6 DCTN1 EIF4A3 DDIT4 ASNS EIF4A2 EXOSC2 CNOT4 EIF2AK3 ATP6V0D1 EIF4E ZBTB17 CALR NPM1 NFYA BANF1 ALDH18A1 KHSRP HSP90B1 EXOSC10 SLC1A4 SLC30A5 CEBPG WIPI1 GEMIN4 IARS1 EDC4 TARS1 PAIP1 SHC1 MTHFD2 IMP3 RPS14 PSAT1 CCL2 EXOSC1 LSM1 TUBB2A RRP9 ATF4 SERP1 SEC11A HSPA5 ARFGAP1 CNOT6

Column: Table2.xlsx-HALLMARK_DNA_REPAIR-SYMBOL
Genes (150): POLR3GL NFX1 POLR1D NT5C3A TARBP2 GUK1 SMAD5 GTF2H3 EIF1B SDCBP TP53 ERCC4 ADA ZWINT ERCC5 ARL6IP1 MPG ZNF707 POLA1 ADCY6 VPS37B POLH DDB1 RPA3 TAF1C POLA2 SUPT4H1 SNAPC4 REV3L NUDT21 POLR1H ELOA TAF13 BCAM NELFCD SAC3D1 TAF10 TMED2 POLR2C MRPL40 EDF1 NELFB UMPS SSRP1 DGCR8 ALYREF POLR2D GTF2H5 RAE1 CLP1 POLR2G BRF2 GPX4 POLR3C ITPA SEC61A1 PRIM1 GTF2F1 RFC3 APRT ERCC2 PDE4B POLR2E CETN2 ADRM1 POLD4 SUPT5H CCNO USP11 GTF2H1 AGO4 NUDT9 TYMS RAD52 BCAP31 AAAS SF3A3 RRM2B POLR1C COX17 POLL ERCC1 TAF6 BOLA2 GTF2A2 RFC4 ELL ERCC3 HPRT1 MPC2 DUT PNP RALA RFC2 CMPK2 PDE6G POLR2J NT5C RAD51 RPA2 NPR2 POLE4 TAF12 XPC GSDME RBX1 CANT1 POLD1 RFC5 POLD3 SNAPC5 DGUOK NCBP2 GTF3C5 NME3 POLR2F NME4 VPS28 FEN1 POLR2H NELFE GMPR2 NME1 PCNA DCTN4 ERCC8 AK3 GTF2B LIG1 RNMT SURF1 DAD1 TAF9 POLR2I VPS37D TSG101 POLR2K CDA HCLS1 POLR2A CSTF3 AK1 DDB2 UPF3B POLB STX3 POM121 SRSF6 TK2 IMPDH2

Column: Table2.xlsx-HALLMARK_FATTY_ACID_METABOLISM-SYMBOL
Genes (157): HSP90AA1 ADIPOR2 FABP2 SLC22A5 ACSS1 IDH1 SUCLG1 BPHL NCAPH2 RETSAT ADH7 DLST GAPDHS LDHA ALDOA GABARAPL1 HSD17B11 ACO2 EHHADH ADSL ACADVL CA2 HMGCS2 OSTC TDO2 SDHC LGALS1 DECR1 CEL ELOVL5 DLD ECHS1 MIF IL4I1 PTS REEP6 GPD1 ACSL4 SUCLA2 ACADL YWHAH MDH1 FABP1 HCCS CA6 ACADS TP53INP2 ALDH3A1 PSME1 CYP4A11 ACAA1 BMPR1B CIDEA BCKDHB GCDH GSTZ1 ACOX1 HAO2 GRHPR ACSL5 ACSL1 ACSM3 ECI1 RAP1GDS1 SDHD CBR3 PPARA PDHA1 NTHL1 S100A10 ERP29 HIBCH PTPRG UGDH CBR1 SUCLG2 ETFDH ACADM INMT KMT5A CPT1A EPHX1 MCEE ECI2 ALDH3A2 ACOT2 RDH16 ENO3 CRYZ CPT2 AOC3 HADH PRDX6 ME1 ALDH1A1 SERINC1 ECH1 APEX1 AUH ACAA2 G0S2 GPD2 CD1D GAD2 CYP1A1 DHCR24 SMS HPGD CRAT ENO2 ACOT8 PDHB ODC1 H2AZ1 NSDHL HSPH1 CPOX MIX23 MAOA FMO1 PCBD1 HSD17B10 HSD17B4 HADHB D2HGDH HMGCL IDI1 CYP4A22 MDH2 MGLL HSD17B7 AADAT RDH11 BLVRA HMGCS1 CD36 AQP7 ALAD SDHA GLUL MLYCD VNN1 UROD LTC4S ADH1C HSDL2 UROS FASN FH NBN ALDH9A1 ACAT2 CA4 UBE2L6 IDH3G METAP1 IDH3B
